Paper: PMC4008712
Gene lists read by software from the paper's tables and supplementary files (Rummagene). Names were converted to human gene symbols, whatever the organism studied; row order is not kept.

Column: nihms559785.nxml--Gene_Symbol
Caption: 4 with the insulin signaling pathway exhibiting the largest number of significantly altered genes. **Table 5**  Differentially expressed genes by 1.2 fold change involved in the Insulin Signaling Pathway (by DAVID KEGG pathways)PDPK1MKNK2RAPGEF1CALM2FLOT1HK3MAPK1MAP2K2PIK3R5PYGBPRKCIPTPN1SREBF1SOCS1AKT2CRKARAF
Genes (9): ACOT12 ENTREP3 MT1E MYOG OXTR PLCXD2 RERG S100A5 TJP3

Column: nihms559785.nxml--Gene
Genes (17): AKT2 ARAF CALM2 CRK FLOT1 HK3 MAP2K2 MAPK1 MKNK2 PDPK1 PIK3R5 PRKCI PTPN1 PYGB RAPGEF1 SOCS1 SREBF1
